Gene lists read by software from the paper's tables and supplementary files (Rummagene). Names were converted to human gene symbols, whatever the organism studied; row order is not kept.

Genes (7): CXCL14, CXCL5, FABP7, PGR, PTGER3, S100A8, TMSB15A
Column: tcr-13-05-2208.nxml-Table_1-Gene

Paper: PMC11170531
